Paper: PMC10198776
Source: Rummagene, which extracts columns of genes from supplementary tables. Genes are given as human symbols even where the study used another organism, and not in the table's order.

Column: evad075_supplementary_data.docx-3-Gene
Caption: of renal structural types onto the species tree from TimeTree (Kumar et al. 2017) (**supplementary fig. S1, Supplementary Material**)  Click here for additional data file
Genes (14): DNAH11, CEP290, FAT4, ADAMTS18, DNAH5, ZBTB14, CC2D2A, CTNNB1, DYNC2H1, MKS1, PCNT, BMP4, TBC1D32, CPLANE1

Column: evad075_supplementary_data.docx-4-Gene
Caption: of renal structural types onto the species tree from TimeTree (Kumar et al. 2017) (**supplementary fig. S1, Supplementary Material**)  Click here for additional data file
Genes (11): CXCR4, SLIT2, GATA3, LHX1, PTPRS, FOXC1, NFIA, TBC1D32, CYFIP2, FAT4, TP53
